Paper: PMC9051058
Source: Rummagene, which extracts columns of genes from supplementary tables. Genes are given as human symbols even where the study used another organism, and not in the table's order.

Column: 41467_2022_30010_MOESM4_ESM.xlsx-Fig5j-Unnamed_1; 41467_2022_30010_MOESM4_ESM.xlsx-Fig5j-Unnamed_5
Genes (5): C2, F2, F3, C4A, C3
